Paper: PMC3965649
Gene lists read by software from the paper's tables and supplementary files (Rummagene). Names were converted to human gene symbols, whatever the organism studied; row order is not kept.

Column: v1.xml-TABLE_1-GeneName
Genes (6): GAPDH SMN1 SNAI1 SNAI2 TWIST1 WFDC2
